Paper: PMC3690243
Gene lists read by software from the paper's tables and supplementary files (Rummagene). Names were converted to human gene symbols, whatever the organism studied; row order is not kept.

Column: OXIMED2013-891748.nxml--Target
Caption: a role in mitochondrial biochemistry by modulating apoptosis, antioxidant action, signal transduction, and inflammation (**Table 3**)  Modulation of mitochondrial targets by polyphenolsAP-1Bad/BaxBcl-2Cox-2GCLMGCLCGPXHO-1IFN-γJNKJUNSOD
Genes (7): BCL2, GCLC, GCLM, HMOX1, JUN, MAPK8, SOD1
